Paper: PMC7501462
Source: Rummagene, which extracts columns of genes from supplementary tables. Genes are given as human symbols even where the study used another organism, and not in the table's order.

Column: mmc3.xlsx-Tab_1-Unnamed_1
Caption: are upregulated in M1152 compared with M145, and clusters 4–7 vice versa (Figure S7A; **Data S2**)  Data S2. Genes Present in the Seven Clusters Identified with K-Means Clustering of the Differentially Expressed Genes, Related to Figure 2, 3, and S7A
Genes (6): C2, C3, C4A, C5, C6, C7
